Paper: PMC6579965 (part 1 of 2)
Gene lists read by software from the paper's tables and supplementary files (Rummagene). Names were converted to human gene symbols, whatever the organism studied; row order is not kept.

Column: mmc2.csv--Unnamed_12
Caption: S2 TableGene ontology enrichment analysis of the lung
Genes (7): ADH1A, CAPN3, H2AC12, NBEAL1, SCN9A, SOX4, ST6GALNAC4

Column: mmc2.csv--Unnamed_13
Caption: S2 TableGene ontology enrichment analysis of the lung
Genes (7): B3GNT7, COX7A1, NALF1, RC3H2, RPL31, SARS2, WFDC3

Column: mmc2.csv--Unnamed_16
Caption: S2 TableGene ontology enrichment analysis of the lung
Genes (6): DDA1, FAM170B, INSYN2A, MAGEA8, PIN4, PLA2G4B

Column: mmc2.csv--Unnamed_17
Caption: S2 TableGene ontology enrichment analysis of the lung
Genes (8): ARPC4, CCNYL1, CEP76, GPX4, H3C8, MED12, RDH16, RNF148

Column: mmc2.csv--Unnamed_18
Caption: S2 TableGene ontology enrichment analysis of the lung
Genes (7): CEACAM1, DAZAP1, GAD1, H4C16, KRTAP16-1, NEU2, SOX4

Column: mmc2.csv--Unnamed_21
Caption: S2 TableGene ontology enrichment analysis of the lung
Genes (7): MOG, NBEAL1, PCGF1, ST6GALNAC4, TGFBRAP1, TIPE3, TMSB10

Column: mmc2.csv--Unnamed_22
Caption: S2 TableGene ontology enrichment analysis of the lung
Genes (9): ARID1B, B3GNT7, CMTM4, EHD2, FAM170B, LDHAL6B, MOS, RHOG, RPL31

Column: mmc2.csv--Unnamed_23
Caption: S2 TableGene ontology enrichment analysis of the lung
Genes (7): CTDSP2, H3C11, HRCT1, PRDM12, RNF148, SVIP, TMEM100

Column: mmc2.csv--Unnamed_24
Caption: S2 TableGene ontology enrichment analysis of the lung
Genes (6): KIFC1, MSI2, PCDHGA12, SAFB, SCAMP4, SPC24

Column: mmc2.csv--Unnamed_25
Caption: S2 TableGene ontology enrichment analysis of the lung
Genes (7): CLEC4G, INSYN2A, PIN4, TEKTL1, TLCD3A, TREML2, ZC3H11A

Column: mmc2.csv--Unnamed_26
Caption: S2 TableGene ontology enrichment analysis of the lung
Genes (7): MED12, MOS, PLEKHF1, PTGES3, SCO1, UBTFL1, UGT2A1

Column: mmc2.csv--Unnamed_27
Caption: S2 TableGene ontology enrichment analysis of the lung
Genes (6): CTDSP2, GTF3C2, MAFB, PGLYRP2, PLEKHN1, YIPF3

Column: mmc2.csv--Unnamed_28
Caption: S2 TableGene ontology enrichment analysis of the lung
Genes (7): FAM149A, NR2C2AP, SCAMP4, SOX2, ZBTB9, ZFX, ZNHIT6

Column: mmc2.csv--Unnamed_29
Caption: S2 TableGene ontology enrichment analysis of the lung
Genes (8): ARHGEF10, FAT1, GSTA1, MYH7B, PRAMEF6, RHOG, STARD6, TEKTL1

Column: mmc2.csv--Unnamed_31
Caption: S2 TableGene ontology enrichment analysis of the lung
Genes (6): ADH1A, BNIP3, MRGPRX2, PLEKHN1, POPDC1, ZCCHC3

Column: mmc2.csv--Unnamed_32
Caption: S2 TableGene ontology enrichment analysis of the lung
Genes (6): COX7A1, DRC12, FAM181A, FPR3, MAP3K5, THBD

Column: mmc2.csv--Unnamed_33
Caption: S2 TableGene ontology enrichment analysis of the lung
Genes (7): BNIP3, EIF3G, KIFC1, PLEKHF1, UBE2D3, UBE2N, ZNF568

Column: mmc2.csv--Unnamed_35
Caption: S2 TableGene ontology enrichment analysis of the lung
Genes (8): CCDC24, DDA1, DTNB, HPS6, OR2H2, PLA2G4B, UBE2D3, ZNHIT6

Column: mmc2.csv--Unnamed_37
Caption: S2 TableGene ontology enrichment analysis of the lung
Genes (7): ART5, CCDC24, CEACAM1, H3C8, SMARCD2, TMEM139, ZBTB9

Column: mmc2.csv--Unnamed_38
Caption: S2 TableGene ontology enrichment analysis of the lung
Genes (9): B3GALT5, COX7A1, H2AB2, H2AC13, HS3ST4, PHLDB3, PSME3, SERPINH1, STARD6

Column: mmc2.csv--Unnamed_39
Caption: S2 TableGene ontology enrichment analysis of the lung
Genes (7): APOC4, EIF4E1B, ELOC, H3C7, PCNP, VPS25, ZNF568

Column: mmc2.csv--Unnamed_41
Caption: S2 TableGene ontology enrichment analysis of the lung
Genes (6): CCDC61, DDA1, ESRP2, H2BC3, PSME3, TLNRD1

Column: mmc2.csv--Unnamed_44
Caption: S2 TableGene ontology enrichment analysis of the lung
Genes (7): H3C11, MTA2, PHLDB3, RGMA, SLC25A19, TMEM170B, ZNHIT2

Column: mmc2.csv--Unnamed_45
Caption: S2 TableGene ontology enrichment analysis of the lung
Genes (6): APOC4, B3GAT3, CERKL, NSMCE3, PCDHGA12, TMEM8B

Column: mmc2.csv--Unnamed_46
Caption: S2 TableGene ontology enrichment analysis of the lung
Genes (8): MKRN3, MSMP, NAALADL2, SPC24, TIPE3, TMEM8B, TNFSF13, TTC9C

Column: mmc2.csv--Unnamed_47
Caption: S2 TableGene ontology enrichment analysis of the lung
Genes (8): ALDH3B2, BCL2L2, CCDC61, CLEC4G, HAUS5, MPST, MSMP, ZC3H11A

Column: mmc2.csv--Unnamed_48
Caption: S2 TableGene ontology enrichment analysis of the lung
Genes (8): EHD2, ESRP2, GALNT2, HAUS5, PCDHGA7, SP5, SPIN4, UBTFL1

Column: mmc2.csv--Unnamed_49
Caption: S2 TableGene ontology enrichment analysis of the lung
Genes (8): GSPT2, KRTAP4-8, MAFB, PCDHA6, RAD54B, SCN9A, UBL5, WFDC8

Column: mmc2.csv--Unnamed_51
Caption: S2 TableGene ontology enrichment analysis of the lung
Genes (7): CCDC112, FNBP1, GTF3C2, MYH7B, SHKBP1, SOX13, TMEM170B

Column: mmc2.csv--Unnamed_53
Caption: S2 TableGene ontology enrichment analysis of the lung
Genes (6): CLEC4G, GPX4, H2AC25, KLF12, UGT1A1, ZCCHC3

Column: mmc2.csv--Unnamed_54
Caption: S2 TableGene ontology enrichment analysis of the lung
Genes (8): GALNT4, GP6, PHF20L1, SARS2, SOX4, THBD, TNFSF13, UBTFL1

Column: mmc2.csv--Unnamed_55
Caption: S2 TableGene ontology enrichment analysis of the lung
Genes (8): BCL2L2, CEACAM20, EIF5A, MAFB, MYO18B, PALM2AKAP2, SEL1L2, WFDC3

Column: mmc2.csv--Unnamed_56
Caption: S2 TableGene ontology enrichment analysis of the lung
Genes (7): ACRBP, GALNT2, H2AC25, SOX2, SRPX, UBE2N, UBE2V1

Column: mmc2.csv--Unnamed_57
Caption: S2 TableGene ontology enrichment analysis of the lung
Genes (6): KRTAP4-8, MOG, MYH7B, NFXL1, SLC4A11, USP49

Column: mmc2.csv--Unnamed_58
Caption: S2 TableGene ontology enrichment analysis of the lung
Genes (6): ARHGAP8, HPS6, PTGR2, RBM12, UGT1A10, ZCCHC3

Column: mmc2.csv--Unnamed_59
Caption: S2 TableGene ontology enrichment analysis of the lung
Genes (9): CCNYL1, GPRASP2, ITPRIPL1, RNF148, SEC61G, SHKBP1, THBD, UBE2V1, UGT1A9

Column: mmc2.csv--Unnamed_60
Caption: S2 TableGene ontology enrichment analysis of the lung
Genes (6): ARMCX5, GAD1, KRTAP16-1, PEDS1, RPS6KC1, SEL1L2

Column: mmc2.csv--Unnamed_61
Caption: S2 TableGene ontology enrichment analysis of the lung
Genes (6): B3GALT5, CHURC1, COL22A1, OIP5, UBE2N, UGT1A1

Column: mmc2.csv--Unnamed_62
Caption: S2 TableGene ontology enrichment analysis of the lung
Genes (8): ARHGAP8, EIF4E1B, GALNT4, GPR174, LRRC10B, MEF2B, RRAGA, SLC4A11

Column: mmc2.csv--Unnamed_63
Caption: S2 TableGene ontology enrichment analysis of the lung
Genes (7): CCDC82, HPS6, MOS, PABIR1, PALM2AKAP2, SEC61G, TGFBRAP1

Column: mmc2.csv--Unnamed_64
Caption: S2 TableGene ontology enrichment analysis of the lung
Genes (6): CAPN3, CTDSP2, GYPC, H2BC3, ITPRIPL1, SRPX

Column: mmc2.csv--Unnamed_65
Caption: S2 TableGene ontology enrichment analysis of the lung
Genes (6): COL22A1, HRCT1, KDELR2, NUDT11, SCAMP4, USP49

Column: mmc2.csv--Unnamed_66
Caption: S2 TableGene ontology enrichment analysis of the lung
Genes (7): ARRDC5, B3GALT5, MEF2B, NALF1, SAFB, TEKTL1, TEX9

Column: mmc2.csv--Unnamed_67
Caption: S2 TableGene ontology enrichment analysis of the lung
Genes (6): CCDC82, EIF4E1B, PEDS1, PLEKHN1, TLR5, TREML2

Column: mmc2.csv--Unnamed_68
Caption: S2 TableGene ontology enrichment analysis of the lung
Genes (5): LRRC10B, MPHOSPH8, PABIR1, PRAMEF6, PTGES3

Column: mmc2.csv--Unnamed_71
Caption: S2 TableGene ontology enrichment analysis of the lung
Genes (6): ARHGEF10, ARPC4, CEP76, NALF1, TEX9, UBE2D3

Column: mmc2.csv--Unnamed_72
Caption: S2 TableGene ontology enrichment analysis of the lung
Genes (5): MYL6, NEU2, SLC25A16, TLR5, ZNHIT2

Column: mmc2.csv--Unnamed_73
Caption: S2 TableGene ontology enrichment analysis of the lung
Genes (7): APOLD1, CCDC24, CERKL, MPHOSPH8, POPDC1, RAB18, RPL36A

Column: mmc2.csv--Unnamed_74
Caption: S2 TableGene ontology enrichment analysis of the lung
Genes (5): HS3ST4, KCNJ13, MAP3K5, NBEAL1, PABPC4L

Column: mmc2.csv--Unnamed_75
Caption: S2 TableGene ontology enrichment analysis of the lung
Genes (5): ALDH3B2, MYL6, RPL31, ST6GALNAC4, ZNHIT2

Column: mmc2.csv--Unnamed_76
Caption: S2 TableGene ontology enrichment analysis of the lung
Genes (6): B3GNT7, INSYN2A, RPL23, SMARCD2, SP5, TCERG1L

Column: mmc2.csv--Unnamed_77
Caption: S2 TableGene ontology enrichment analysis of the lung
Genes (8): ALDH3B2, ARPC4, DTNB, KRTAP20-2, PABPC4L, PRDM12, PSME3, SCN9A

Column: mmc2.csv--Unnamed_78
Caption: S2 TableGene ontology enrichment analysis of the lung
Genes (6): H2AC7, NEU2, RC3H2, SP5, SYNJ2BP, VPS25

Column: mmc2.csv--Unnamed_79
Caption: S2 TableGene ontology enrichment analysis of the lung
Genes (6): CHD2, PIN4, RPL36A, SCN9A, SERPINE3, TMEM139

Column: mmc2.csv--Unnamed_80
Caption: S2 TableGene ontology enrichment analysis of the lung
Genes (6): FNBP1, H2AC13, KCNJ13, MED12, RC3H2, TCERG1L

Column: mmc2.csv--Unnamed_82
Caption: S2 TableGene ontology enrichment analysis of the lung
Genes (7): B3GNT7, FNBP1, GPX4, KLHDC7B, SERPINE3, SVIP, ZFX

Column: mmc2.csv--Unnamed_85
Caption: S2 TableGene ontology enrichment analysis of the lung
Genes (6): MSMP, PIN4, PLEKHF1, SOX4, TUT1, UBE2D2

Column: mmc2.csv--Unnamed_86
Caption: S2 TableGene ontology enrichment analysis of the lung
Genes (7): C2CD4B, HAUS5, KIFC1, MED12, MOG, MTA2, WFDC3

Column: mmc2.csv--Unnamed_88
Caption: S2 TableGene ontology enrichment analysis of the lung
Genes (6): GSTA1, MOG, RAD54B, RNF148, TMSB10, TTC9C

Column: mmc2.csv--Unnamed_90
Caption: S2 TableGene ontology enrichment analysis of the lung
Genes (6): ADH1A, CSF2RB, FAM170B, KCNB2, KIFC1, STARD6

Column: mmc2.csv--Unnamed_91
Caption: S2 TableGene ontology enrichment analysis of the lung
Genes (5): COX7A1, ELOC, RNF148, SPIN4, SULT2A1

Column: mmc2.csv--Unnamed_92
Caption: S2 TableGene ontology enrichment analysis of the lung
Genes (5): GP6, GSPT2, LRCH4, MED20, ZNF568

Column: mmc2.csv--Unnamed_93
Caption: S2 TableGene ontology enrichment analysis of the lung
Genes (6): EIF5A, LRCH4, MOS, PGLYRP2, S100A2, SPINT2

Column: mmc2.csv--Unnamed_94
Caption: S2 TableGene ontology enrichment analysis of the lung
Genes (6): BRMS1, CCDC112, CTDSP2, DDA1, H2AC25, ZBTB9

Column: mmc2.csv--Unnamed_97
Caption: S2 TableGene ontology enrichment analysis of the lung
Genes (5): CTDSP2, H2AB2, KLF12, PHLDB3, UBE2V1

Column: mmc2.csv--Unnamed_98
Caption: S2 TableGene ontology enrichment analysis of the lung
Genes (8): APOC4, ELOC, ESRP2, PHF20L1, PLEKHN1, PURB, S100A2, SCAMP4

Column: mmc2.csv--Unnamed_99
Caption: S2 TableGene ontology enrichment analysis of the lung
Genes (5): MYO18B, SPAG11A, TEKTL1, TIPE3, UBL5

Column: mmc2.csv--Unnamed_103
Caption: S2 TableGene ontology enrichment analysis of the lung
Genes (5): BNIP3, COL22A1, PTGR2, SPC24, TNFSF13

Column: mmc2.csv--Unnamed_104
Caption: S2 TableGene ontology enrichment analysis of the lung
Genes (6): BCL2L2, CLEC4G, GPRASP2, MEF2B, PRAMEF6, PURB

Column: mmc2.csv--Unnamed_105
Caption: S2 TableGene ontology enrichment analysis of the lung
Genes (6): ARMCX5, CCDC82, GALNT2, RBM4, UBE2D3, UBTFL1

Column: mmc2.csv--Unnamed_106
Caption: S2 TableGene ontology enrichment analysis of the lung
Genes (5): BNIP3, H2AB2, MAFB, OIP5, RBM12

Column: mmc2.csv--Unnamed_107
Caption: S2 TableGene ontology enrichment analysis of the lung
Genes (5): CAPN3, CCDC24, GPR174, SHKBP1, SOX2

Column: mmc2.csv--Unnamed_108
Caption: S2 TableGene ontology enrichment analysis of the lung
Genes (6): HS3ST4, KDELR2, MYH7B, RPS6KC1, TMEM200C, VMA21

Column: mmc2.csv--Unnamed_109
Caption: S2 TableGene ontology enrichment analysis of the lung
Genes (7): CCDC24, DEFB128, ENTPD4, ESRP2, NALF1, SMARCD2, UGT1A1

Column: mmc2.csv--Unnamed_110
Caption: S2 TableGene ontology enrichment analysis of the lung
Genes (6): GALNT4, HS3ST4, PSME3, TLR5, UBL5, ZCCHC3

Column: mmc2.csv--Unnamed_112
Caption: S2 TableGene ontology enrichment analysis of the lung
Genes (5): MAGEA8, NUDT11, SEL1L2, TMEM170B, USP49

Column: mmc2.csv--Unnamed_114
Caption: S2 TableGene ontology enrichment analysis of the lung
Genes (5): ARPC4, CHURC1, MSMP, PSME3, SLC4A11

Column: mmc2.csv--Unnamed_115
Caption: S2 TableGene ontology enrichment analysis of the lung
Genes (8): H4C16, HAUS5, HPS6, LRRC10B, NEU2, TMEM200C, TNFSF13, VPS25

Column: mmc2.csv--Unnamed_117
Caption: S2 TableGene ontology enrichment analysis of the lung
Genes (5): ENTPD4, GALNT2, KCNJ13, NME3, RAD54B

Column: mmc2.csv--Unnamed_119
Caption: S2 TableGene ontology enrichment analysis of the lung
Genes (7): B3GNT7, CEP76, CMTM4, EIF4E1B, IFNA1, RBM12, SLC25A19

Column: mmc2.csv--Unnamed_120
Caption: S2 TableGene ontology enrichment analysis of the lung
Genes (5): NBEAL1, PABIR1, PRDM12, SHKBP1, TEX9

Column: mmc2.csv--Unnamed_121
Caption: S2 TableGene ontology enrichment analysis of the lung
Genes (5): H2BC3, RPL31, RPS6KC1, SULT2A1, TMEM8B

Column: mmc2.csv--Unnamed_123
Caption: S2 TableGene ontology enrichment analysis of the lung
Genes (5): EIF5A, GALNT4, H4C16, HAUS5, MED12

Column: mmc2.csv--Unnamed_128
Caption: S2 TableGene ontology enrichment analysis of the lung
Genes (6): ARHGAP8, FAM181A, PABPC4L, SP5, SVIP, UGT1A9

Column: mmc2.csv--Unnamed_129
Caption: S2 TableGene ontology enrichment analysis of the lung
Genes (7): GP6, MRGPRX2, PEDS1, PLA2G4B, SCN9A, SEC61G, TCERG1L

Column: mmc2.csv--Unnamed_130
Caption: S2 TableGene ontology enrichment analysis of the lung
Genes (5): CHURC1, EIF5A, KIFC1, KRTAP20-2, RC3H2

Column: mmc2.csv--Unnamed_134
Caption: S2 TableGene ontology enrichment analysis of the lung
Genes (7): CAPN3, GPX4, GYPC, LDHAL6B, UBE2V1, ZBTB9, ZNHIT6

Column: mmc2.csv--Unnamed_135
Caption: S2 TableGene ontology enrichment analysis of the lung
Genes (6): GSTA1, H3C11, KDELR2, SOX4, STARD6, UBE2D2

Column: mmc2.csv--Unnamed_136
Caption: S2 TableGene ontology enrichment analysis of the lung
Genes (5): ARHGAP8, FAM181A, NALF1, PCDHGA12, WFDC3

Column: mmc2.csv--Unnamed_137
Caption: S2 TableGene ontology enrichment analysis of the lung
Genes (6): ADH1A, APOLD1, ELOC, NAALADL2, SEC61G, TLR5

Column: mmc2.csv--Unnamed_138
Caption: S2 TableGene ontology enrichment analysis of the lung
Genes (5): COX7A1, FPR3, MOG, MPHOSPH8, ZC3H11A

Column: mmc2.csv--Unnamed_139
Caption: S2 TableGene ontology enrichment analysis of the lung
Genes (6): COL22A1, FAM170B, KCNB2, PCDHGA7, PLA2G4B, ZNF568

Column: mmc2.csv--Unnamed_140
Caption: S2 TableGene ontology enrichment analysis of the lung
Genes (7): H3C8, MAGEA8, MEF2B, MYL6, RNF148, SPINT2, UGT2A1

Column: mmc2.csv--Unnamed_141
Caption: S2 TableGene ontology enrichment analysis of the lung
Genes (6): BRMS1, DDA1, GTF3C2, H3C7, KRTAP16-1, MED20

Column: mmc2.csv--Unnamed_145
Caption: S2 TableGene ontology enrichment analysis of the lung
Genes (6): APOC4, H2AB2, MOS, ST6GALNAC4, TCERG1L, TLR5

Column: mmc2.csv--Unnamed_146
Caption: S2 TableGene ontology enrichment analysis of the lung
Genes (6): B3GNT7, CTDSP2, KRTAP20-2, LDHAL6B, MPHOSPH8, TIPE3

Column: mmc2.csv--Unnamed_148
Caption: S2 TableGene ontology enrichment analysis of the lung
Genes (5): EHD2, MAGEA8, PCDHGA12, SERPINE3, TEKTL1

Column: mmc2.csv--Unnamed_150
Caption: S2 TableGene ontology enrichment analysis of the lung
Genes (5): ARPC4, MED12, PLEKHN1, UBL5, ZC3H11A

Column: mmc2.csv--Unnamed_152
Caption: S2 TableGene ontology enrichment analysis of the lung
Genes (7): BNIP3, KLHDC7B, PCDHA6, RPL36A, SPC24, TMEM170B, TMSB10

Column: mmc2.csv--Unnamed_153
Caption: S2 TableGene ontology enrichment analysis of the lung
Genes (5): CLEC4G, KCNJ13, RBM4, UBE2D3, UGT2A1

Column: mmc2.csv--Unnamed_154
Caption: S2 TableGene ontology enrichment analysis of the lung
Genes (5): GTF3C2, ST6GALNAC4, TMEM200C, UBE2D2, UBTFL1

Column: mmc2.csv--Unnamed_155
Caption: S2 TableGene ontology enrichment analysis of the lung
Genes (6): B3GNT7, CCDC24, ENTPD4, KIFC1, MAFB, TNFSF13

Column: mmc2.csv--Unnamed_156
Caption: S2 TableGene ontology enrichment analysis of the lung
Genes (5): BCL2L2, C2CD4B, HS3ST4, PRDM12, SOX2

Column: mmc2.csv--Unnamed_158
Caption: S2 TableGene ontology enrichment analysis of the lung
Genes (5): DEFB128, KRTAP4-8, PGLYRP2, PIN4, PSME3

Column: mmc2.csv--Unnamed_159
Caption: S2 TableGene ontology enrichment analysis of the lung
Genes (5): MED12, RBM12, VPS25, ZBTB9, ZCCHC3

Column: mmc2.csv--Unnamed_160
Caption: S2 TableGene ontology enrichment analysis of the lung
Genes (5): H4C16, KCNB2, SHKBP1, STARD6, THBD

Column: mmc2.csv--Unnamed_163
Caption: S2 TableGene ontology enrichment analysis of the lung
Genes (6): ELOC, GALNT4, LRCH4, SLC25A19, SLC4A11, TMSB10

Column: mmc2.csv--Unnamed_175
Caption: S2 TableGene ontology enrichment analysis of the lung
Genes (5): ESRP2, GYPC, H2AC25, SPAG11A, ZNHIT2

Column: mmc2.csv--Unnamed_176
Caption: S2 TableGene ontology enrichment analysis of the lung
Genes (5): BRMS1, CERKL, H3C7, TEX9, UBL5

Column: mmc2.csv--Unnamed_181
Caption: S2 TableGene ontology enrichment analysis of the lung
Genes (5): MYL6, RC3H2, SEC61G, TNFSF13, UBL5

Column: mmc2.csv--Unnamed_182
Caption: S2 TableGene ontology enrichment analysis of the lung
Genes (5): BCL2L2, LDHAL6B, MEF2B, TMEM170B, TMEM200C

Column: mmc2.csv--Unnamed_183
Caption: S2 TableGene ontology enrichment analysis of the lung
Genes (5): CCDC82, FNBP1, GALNT2, H3C11, PABPC4L

Column: mmc2.csv--Unnamed_184
Caption: S2 TableGene ontology enrichment analysis of the lung
Genes (5): CAPN3, ENTPD4, KRTAP4-8, PCDHGA12, SYNJ2BP

Column: mmc2.csv--Unnamed_185
Caption: S2 TableGene ontology enrichment analysis of the lung
Genes (5): GPX4, KDELR2, NAALADL2, RBM12, TNFSF13

Column: mmc2.csv--Unnamed_186
Caption: S2 TableGene ontology enrichment analysis of the lung
Genes (7): BCL2L2, IFNA1, NALF1, SHKBP1, SOX4, TCERG1L, ZC3H11A

Column: mmc2.csv--Unnamed_187
Caption: S2 TableGene ontology enrichment analysis of the lung
Genes (6): GALNT2, KRTAP20-2, PCDHGA7, RPS6KC1, TLR5, WFDC3

Column: mmc2.csv--Unnamed_189
Caption: S2 TableGene ontology enrichment analysis of the lung
Genes (5): GALNT4, GTF3C2, MOG, RBM12, SERPINE3

Column: mmc2.csv--Unnamed_192
Caption: S2 TableGene ontology enrichment analysis of the lung
Genes (5): ARPC4, GALNT4, H4C16, KRTAP16-1, UGT1A10

Column: mmc2.csv--Unnamed_197
Caption: S2 TableGene ontology enrichment analysis of the lung
Genes (5): CMTM4, CTDSP2, LRRC10B, PEDS1, PRDM12

Column: mmc2.csv--Unnamed_213
Caption: S2 TableGene ontology enrichment analysis of the lung
Genes (5): FPR3, KRTAP20-2, PURB, SMARCD2, SYNJ2BP

Column: mmc2.csv--Unnamed_224
Caption: S2 TableGene ontology enrichment analysis of the lung
Genes (5): RAD54B, TMEM170B, TMEM200C, UBE2D2, UGT2A1

Column: mmc2.csv--Unnamed_255
Caption: S2 TableGene ontology enrichment analysis of the lung
Genes (5): B3GNT7, ENTPD4, KRTAP20-2, LDHAL6B, TMEM200C

Column: mmc1.csv--domain
Caption: S1 TableGene ontology enrichment analysis of the spleen
Genes (11): ALDH3B2, CTDSP2, FASTKD5, HNRNPUL2, HP, HTRA2, PABPC4L, PCDHGB1, PDZD7, SSBP4, VPS25

Column: mmc1.csv--Unnamed_12
Caption: S1 TableGene ontology enrichment analysis of the spleen
Genes (9): ATOH1, B3GALT5, DOLK, DPH1, DUOX2, KDELR2, KRTAP9-1, PCDHA2, RBM12

Column: mmc1.csv--Unnamed_13
Caption: S1 TableGene ontology enrichment analysis of the spleen
Genes (9): ALG10B, EIF4E1B, EIF5A, GALNTL6, PCDHA4, PRAMEF6, PROK1, SHKBP1, UTY
